Paper: PMC8152426
Source: Rummagene, which extracts columns of genes from supplementary tables. Genes are given as human symbols even where the study used another organism, and not in the table's order.

Column: AJA-23-240.nxml--Genes
Caption: **Supplementary Table 1**  The sequences of gene primers used for reverse transcription-polymerase chain reactionVASADAZLTHY1GFRA1UCHL1OCT4GAPDH
Genes (7): POU5F1 DAZL THY1 UCHL1 GFRA1 DDX4 GAPDH
